Paper: PMC11876557
Source: Rummagene, which extracts columns of genes from supplementary tables. Genes are given as human symbols even where the study used another organism, and not in the table's order.

Column: Data_Sheet_1.docx-0-Gene
Genes (53): ABCA1, ADORA2B, AGAP1, ALCAM, BHLHE40, CAPG, CDH11, CDX1, COL5A1, CRH, CRHBP, CXCL1, CYP19A1, DLX5, FAM3B, FN1, GATA4, GLI2, GNA12, GNAS, HLA-G, HSD11B2, HSD3B1, IGF2, INHBA, JUNB, KRT13, KRT15, LEP, NCAM1, NDRG1, NOX5, P2RX4, PAPPA2, PKM, PTPRN2, RASSF1, RPLP1, SERPINA3, SERPINB5, SH3PXD2A, SOX7, SPESP1, STAT5A, SYNE1, TAPBP, TEAD3, TFPI2, TIMP3, TNF, VEGFA, WNT2, YWHAQ
